Paper: PMC11159048
Gene lists read by software from the paper's tables and supplementary files (Rummagene). Names were converted to human gene symbols, whatever the organism studied; row order is not kept.

Column: Table_2.xls-Kmeans_Clustering-Unnamed_0
Genes (1584): A2M, A4GALT, ABAT, ABCA10, ABCA13, ABCA3, ABCA8, ABCB1, ABCB4, ABCB5, ABCC9, ABHD17C, ABI3, ABTB3, ACAN, ACE, ACKR3, ACOX2, ACSBG1, ACSM5, ACTC1, ACTN1, ADAM12, ADAM19, ADAMTS1, ADAMTS14, ADAMTS15, ADAMTS16, ADAMTS17, ADAMTS4, ADAMTS5, ADAMTS8, ADAMTS9, ADAMTSL1, ADAP1, ADCY1, ADGRF1, ADGRL2, ADGRV1, ADHFE1, ADM2, ADRB2, AGT, AHNAK2, AIM2, AJAP1, AK4, AKAP6, AKR1B10, AKR1C2, ALDH1A3, ALK, ALPG, ALPK3, ALPP, ALX4, AMBN, AMIGO2, AMY2B, ANGPT4, ANGPTL4, ANGPTL7, ANK3, ANKDD1B, ANKFN1, ANKRD1, ANKRD24, ANKRD30A, ANKRD30B, ANKRD55, ANLN, ANO1, ANTXRL, ANXA8, ANXA8L1, AOAH, APOD, APOE, APOL1, AQP3, AQP4, AQP6, AQP7, ARC, AREG, ARHGAP15, ARHGAP24, ARHGAP28, ARHGAP29, ARHGEF16, ARHGEF37, ARHGEF4, ARHGEF5, ARL14EPL, ARMH4, ARPP21, ARRB1, ARRDC4, ARSI, ART3, ASB11, ASB2, ASF1B, ASNS, ASPA, ASPM, ASS1, ASTN1, ATAD2, ATF3, ATG9B, ATL1, ATOH8, ATP10A, ATP10B, ATP1B2, ATP6V0A4, ATP8B4, AURKA, AURKB, AUTS2, AZGP1, B3GALT4, B3GALT5, B3GAT1, BAALC, BARD1, BARX1, BASP1, BATF2, BBOX1, BCAR3, BCHE, BCL2, BCL2A1, BCO1, BDKRB2, BEST1, BGN, BIK, BIRC3, BIRC5, BIRC7, BLM, BMF, BMP2, BMP5, BMP7, BMP8B, BMPER, BMX, BOC, BPIFB1, BRCA2, BST2, BTBD16, BTC, BTNL8, BUB1, BUB1B, C10orf90, C11orf86, C14orf132, C19orf33, C1QTNF1, C1R, C1S, C1orf115, C1orf116, C1orf198, C2, C3, C3AR1, C3orf80, C4A, C4B, C5AR1, C6orf58, CA12, CA2, CA3, CA9, CACNA1D, CACNA1S, CACNG7, CADM3, CALB2, CALCRL, CALHM3, CALHM5, CALHM6, CAMK1D, CAPN3, CARNS1, CASP1, CASQ1, CAV1, CBLN1, CCDC15, CCDC194, CCDC85A, CCDC88C, CCKAR, CCL2, CCL20, CCL3, CCL5, CCN1, CCN2, CCN3, CCN4, CCN5, CCNA1, CCNA2, CCNB1, CCND1, CCR1, CD180, CD200, CD24, CD274, CD33, CD36, CD55, CD7, CD93, CDC20, CDC25A, CDC42BPG, CDC42EP1, CDC42EP2, CDC42EP5, CDC45, CDCA5, CDCA7, CDCA8, CDCP1, CDH11, CDH15, CDH18, CDH3, CDH6, CDH9, CDHR4, CDK1, CDKN1C, CEBPA, CELF2, CEMIP, CEND1, CENPA, CENPF, CENPI, CENPK, CEP55, CERKL, CERS4, CERT1, CES4A, CETP, CFAP70, CFB, CFD, CFH, CFI, CFTR, CGB5, CGB7, CGB8, CGNL1, CHAC1, CHADL, CHAF1A, CHI3L2, CHL1, CHRD, CHRDL1, CHRM1, CHRNA6, CHRNA9, CHRNE, CHSY3, CIITA, CIMAP1B, CIMIP2C, CIP2A, CITED1, CITED4, CKAP2L, CLCNKA, CLDN1, CLDN7, CLEC18B, CLEC7A, CLIC3, CLPS, CLPSL1, CLSPN, CLU, CLVS2, CMKLR2, CMPK2, CMTM7, CNTN1, CNTN4, CNTN5, CNTNAP2, COBL, COL11A1, COL11A2, COL12A1, COL13A1, COL14A1, COL16A1, COL17A1, COL19A1, COL1A1, COL21A1, COL22A1, COL24A1, COL28A1, COL2A1, COL3A1, COL4A1, COL5A1, COL5A3, COL6A3, COL8A1, COL9A2, COLEC12, COLQ, CORO2B, CORO6, COXFA4L3, CP, CPA6, CPN1, CRABP2, CREB5, CRHBP, CRISPLD1, CRISPLD2, CRTAC1, CRYAB, CRYGS, CSDC2, CSF2, CSF2RA, CSF3, CSMD1, CSMD2, CSRNP3, CT55, CTDSPL, CTH, CTNNA3, CTSK, CTSO, CTSS, CTSW, CTTNBP2, CUBN, CX3CL1, CXCL1, CXCL10, CXCL11, CXCL12, CXCL14, CXCL2, CXCL3, CXCL8, CXXC4, CYB5R2, CYP1B1, CYP24A1, CYP2A6, CYP2J2, CYP4F11, CYP4F12, CYP4F3, CYRIA, CYTL1, DACH1, DACT1, DAPK1, DCC, DCLK1, DCN, DCT, DDAH1, DDIAS, DDIT3, DDX60, DDX60L, DENND2A, DEPDC1, DEPP1, DGKI, DHRS2, DHX58, DIAPH3, DIO2, DIPK1C, DKK1, DKK3, DLC1, DLEU7, DLGAP5, DLX3, DLX5, DMBT1, DMC1, DMD, DMRT2, DNER, DOCK2, DOCK8, DOK2, DOK5, DPP4, DRD2, DSC2, DTL, DTNA, DTX3L, DUSP4, DUSP5, DUSP6, DUSP8, DYSF, E2F1, E2F2, E2F7, E2F8, EBF4, EBI3, ECM1, EDIL3, EDN1, EDNRA, EFEMP2, EGFR, EGLN3, EGR1, EGR2, EGR3, EHF, EIF4E3, ELAVL2, ELF3, ELFN2, ELMOD1, EML5, EMP1, ENPEP, ENPP2, ENPP3, ENTREP2, EPB41L3, EPB41L4A, EPB41L4B, EPHA2, EPHA5, EPSTI1, ERBB4, ERCC6L, ERFE, ERRFI1, ERVH48-1, ESCO2, ESM1, ESPL1, ETV1, ETV4, ETV5, EXO1, EXOC3L2, EXOC3L4, F2RL1, F3, FABP6, FAM110B, FAM110C, FAM111B, FAM133A, FAM13C, FAM153A, FAM167B, FAM20A, FAM9B, FANCB, FANCD2, FAP, FAT3, FBLN5, FBN2, FBXO2, FBXO43, FBXW12, FCAMR, FCGR1A, FCGRT, FCMR, FDCSP, FERMT1, FGF1, FGF5, FGF7, FGFBP1, FGFR2, FGFRL1, FHDC1, FIBCD1, FJX1, FLRT2, FLVCR2, FN1, FOLH1, FOLR1, FOS, FOSL1, FOXA1, FOXC2, FOXD3, FOXL1, FOXN1, FOXP2, FREM1, FREM2, FRMD4A, FRMPD3, FST, FSTL1, FUT9, FXYD6, FYB1, FZD1, GABRA2, GABRB1, GABRG1, GADD45A, GAGE1, GAGE2A, GALNT14, GALNT15, GALNT18, GALNT5, GALNTL6, GAP43, GAS1, GAS7, GASK1B, GBP1, GBP2, GBP4, GBP5, GCNT4, GCOM1, GDF15, GDNF, GDPD4, GFRA1, GFRA2, GGT1, GINS2, GINS4, GIPC3, GJA1, GJA5, GJB1, GJB3, GLIS1, GLP2R, GLUL, GMPR, GNE, GNG4, GOLGA7B, GOLGA8N, GOLGA8S, GPIHBP1, GPNMB, GPR153, GPR173, GPR3, GPR37L1, GPR63, GPR84, GPRC5A, GPRC5C, GPRC5D, GPRIN3, GPX7, GRB10, GRID2, GRIK2, GRIN2A, GRIP2, GRK3, GRM8, GTF2IRD2, GTSE1, GUCY1A2, GYG2, H1-2, H1-3, H2AC11, H2AC13, H2AC6, H2BC11, H2BC12, H2BC18, H2BC21, H2BC4, H2BC5, H2BC6, H2BC8, H2BC9, H3C10, H3C6, H4C12, H4C14, H4C3, H4C5, H4C8, H4C9, HAPLN1, HAS2, HASPIN, HBE1, HBEGF, HELZ2, HERC5, HERC6, HES2, HES4, HES7, HGF, HHEX, HHIPL2, HID1, HIVEP3, HJURP, HLA-A, HLA-B, HLA-C, HLA-DMB, HLA-DOA, HLA-DOB, HLA-DPA1, HLA-DPB1, HLA-DQA1, HLA-DQA2, HLA-DQB1, HLA-DQB2, HLA-DRA, HLA-DRB1, HLA-DRB5, HLA-F, HLA-G, HMGA1, HMGA2, HMGCLL1, HMGCS2, HMMR, HNF4G, HOGA1, HOXA13, HPGD, HRK, HS3ST1, HS6ST3, HSD11B1, HSD17B3, HSH2D, HSPA6, HSPB3, HSPB7, HTR2A, ICAM1, ID2, ID3, ID4, IDO1, IER3, IFI27, IFI44, IFI44L, IFI6, IFIH1, IFIT1, IFIT2, IFIT3, IFITM1, IFITM10, IGFBP2, IGFBP3, IGFBP5, IGFN1, IGSF10, IL10, IL11, IL12A, IL17RD, IL18, IL18R1, IL1A, IL1B, IL1RAP, IL21R, IL24, IL32, IL33R, IL34, IL37, IL4I1, IL6, IL6R, ILDR2, INAVA, INHBA, INHBE, INPP5F, INSYN2B, IQCN, IQGAP3, IRAK2, IRF6, IRF7, IRF9, IRX1, ISG15, ITGA1, ITGA11, ITGA4, ITGA9, ITGAM, ITGB3, ITGB4, ITIH5, ITIH6, ITLN2, ITM2A, JUN, KANK4, KAT2B, KCNC4, KCND3, KCNE3, KCNE4, KCNH1, KCNH8, KCNJ10, KCNJ12, KCNJ2, KCNJ8, KCNK15, KCNMB4, KCNQ3, KCNQ5, KCP, KDR, KEL, KIAA0040, KIAA1755, KIF14, KIF15, KIF18B, KIF1A, KIF21B, KIF23, KIF26B, KIF4A, KIFC1, KISS1, KLF15, KLF4, KLHDC7B, KLHDC8A, KLHL30, KLHL35, KLHL4, KLK6, KLKB1, KLRC2, KPNA7, KREMEN1, KRT13, KRT14, KRT15, KRT16, KRT17, KRT18, KRT32, KRT5, KRT6A, KRT6B, KRT6C, KRT7, KRT75, KRT8, KRT80, KRT81, KRT86, KRT9, KRTAP2-3, KSR2, KYNU, LAD1, LAMA1, LAMA2, LAMC2, LAMP3, LAPTM5, LARGE1, LCN12, LCN2, LCP1, LCTL, LDB3, LDLR, LDLRAD4, LEF1, LEFTY1, LEMD1, LGALS9, LGR4, LGR5, LGR6, LHX1, LHX8, LIF, LINC02798, LIPC, LIPG, LMNB1, LMNTD2, LMO1, LMOD1, LMTK1, LOC102724560, LOC124904411, LONRF3, LPIN3, LPL, LRATD1, LRATD2, LRP1B, LRP8, LRRC15, LRRK2, LSAMP, LSP1, LTB, LTBP2, LTF, LUM, LURAP1L, LUZP2, LY96, LYPD3, MAD2L1, MAF, MAFB, MAFF, MAGEA1, MAGEB2, MAGEL2, MAL2, MANSC1, MAP10, MAP1A, MAP1LC3C, MAPK15, MAPK4, MARCHF4, MARCOL, MATN2, MATN4, MCF2, MCM10, MCM2, MCM4, MCM5, MDGA1, MDGA2, MEF2C, MEFV, MEGF10, MEGF6, MELK, MERTK, MEST, MFAP5, MGAM, MGAM2, MGAT3, MGP, MISP, MKI67, MLC1, MLPH, MME, MMP1, MMP11, MMP12, MMP13, MMP15, MMP28, MMP3, MMP8, MMP9, MN1, MOBP, MOG, MOSMO, MOXD1, MPP4, MPZ, MR1, MRGPRX4, MSC, MSI1, MSLN, MST1R, MTFR2, MTHFD2, MUC1, MUC13, MUC16, MUC2, MUC20, MUC5AC, MX1, MYB, MYBL1, MYBL2, MYC, MYCBPAP, MYEOV, MYH15, MYH7, MYLK, MYO10, MYO1G, MYO3B, MYO5B, MYOCD, MYRF, N4BP2L1, NAV3, NCALD, NCAM1, NCAN, NCAPG, NCAPH, NCKAP5, NDN, NDP, NECTIN4, NEDD4L, NEGR1, NEIL3, NEK2, NELL2, NFATC2, NFE2, NFIB, NGF, NGFR, NIM1K, NINL, NLRP3, NOD2, NOG, NOTUM, NOX4, NPAS2, NPAS3, NPR3, NPTX2, NR0B1, NR2F1, NR3C2, NR4A1, NR5A2, NRCAM, NREP, NRG1, NRXN3, NT5E, NTF4, NTM, NTNG1, NTNG2, NTRK1, NTRK2, NTSR1, NUAK2, NUF2, NUPR1, NWD1, NXPH3, NYNRIN, OAS1, OAS2, OAS3, OASL, OLFML2A, OLFML2B, OLIG2, OLR1, OOSP4B, OPRD1, OPRL1, OR2I1, OR51B2, OR51B4, OR51B5, OR51I1, OR51I2, OR52D1, ORC6, OSCAR, OTOGL, OTULINL, OXCT2, P2RX7, P3H2, PADI2, PAK3, PALD1, PALM, PALM2AKAP2, PALM3, PAPPA, PAPPA2, PARP10, PARP9, PARVG, PBK, PCBP3, PCDH10, PCDH11X, PCDH15, PCDH20, PCDH7, PCDHB14, PCSK1, PCSK1N, PCSK2, PCSK5, PDCD1LG2, PDE2A, PDE5A, PDE9A, PDGFB, PDGFRA, PDK4, PDPN, PDZK1IP1, PDZRN3, PEAR1, PECAM1, PELI2, PEX5L, PGCKA1, PGF, PGLYRP2, PGM2L1, PGM5, PHACTR1, PHC2, PHLDA1, PHLDA2, PI15, PI3, PID1, PIEZO2, PIK3C2G, PIK3CA, PIK3IP1, PIK3R1, PIMREG, PITPNC1, PKD1L2, PKHD1, PKMYT1, PKNOX2, PLA2G4C, PLA2G7, PLAAT4, PLAU, PLB1, PLCB2, PLCXD2, PLCXD3, PLEKHG1, PLEKHS1, PLIN4, PLK1, PLK3, PLK4, PLP1, PLPP4, PLPPR4, PLSCR1, PLSCR4, PLXDC1, PLXDC2, PLXNA2, PLXNA4, PMAIP1, PNMA2, POF1B, POLE2, POLN, POLQ, POPDC1, POSTN, POTEC, POU3F2, POU6F2, PPFIA4, PPP1R14C, PPP1R1B, PPP2R2B, PPP4R3C, PRDM1, PRDM13, PRDM7, PRELP, PRIMA1, PRKG1, PRKG2, PRKN, PRLR, PRPH, PRSS33, PRSS35, PRUNE2, PTGFR, PTGS2, PTHLH, PTN, PTPRD, PTPRE, PTPRO, PTPRQ, PTPRZ1, PTX3, PXDN, PXYLP1, PZP, QPRT, QRFPR, RAB11FIP4, RAB26, RAB39A, RAB6D, RAB7B, RAD51, RAD51AP1, RAD54L, RALYL, RAMP1, RARB, RARRES2, RASAL1, RASEF, RASGEF1A, RASGRP1, RASGRP3, RASL12, RASSF4, RBP4, RBPJL, RCAN2, REC8, RELL1, RELN, RFC3, RGCC, RGS16, RGS4, RGS7, RGS8, RHOBTB1, RHOU, RIGI, RIMKLA, RIMS1, RLBP1, RMI2, RNF125, RNF128, RNF144B, RNF150, RNF175, ROBO2, ROBO4, ROPN1, ROPN1B, ROR1, ROR2, ROS1, RPE65, RPL10L, RPRM, RRM2, RSAD2, RSPO3, RTL1, RTN4RL1, RTP4, RUBCNL, RUMY2, RUMY4, RUNX1T1, RXRG, S100A1, S100P, S1PR1, S1PR3, S1PR4, SAA1, SAA2, SACK1D, SACK1H, SALL4, SAMD11, SAMD5, SAMD9, SAMD9L, SAMHD1, SCARA5, SCG5, SCIN, SCN2A, SCN3A, SCN9A, SCNN1A, SCRG1, SCUBE3, SDC4, SEC14L5, SECTM1, SELE, SELENBP1, SELENOP, SELPLG, SEMA3C, SEMA3D, SEMA3E, SEMA3G, SEMA5A, SEMA6D, SEPTIN14, SEPTIN4, SERPINA3, SERPINA6, SERPINB2, SERPINB5, SERPINB7, SERPIND1, SERPINE1, SERPINE2, SERPINF1, SERPINI1, SERTAD4, SESN2, SESN3, SFN, SFRP1, SGCZ, SGMS2, SGO1, SH2B3, SH2D1B, SH2D2A, SH2D5, SH3GL2, SH3RF3, SH3TC2, SHB, SHC2, SHCBP1, SHISA2, SHISAL1, SHOC1, SHROOM2, SIPA1L2, SIRPB1, SKA1, SKA3, SLAIN1, SLAMF7, SLC12A8, SLC14A1, SLC15A3, SLC16A12, SLC16A2, SLC16A6, SLC16A9, SLC17A7, SLC18A1, SLC1A3, SLC20A1, SLC24A2, SLC24A3, SLC26A2, SLC28A3, SLC2A12, SLC2A3, SLC30A10, SLC34A2, SLC35F1, SLC35F3, SLC38A3, SLC43A2, SLC43A3, SLC44A4, SLC4A4, SLC5A12, SLC5A7, SLC6A12, SLC6A16, SLC7A11, SLC7A8, SLC9A9, SLCO4A1, SLITRK2, SLITRK3, SLITRK4, SLN, SLPI, SMOC1, SMTNL1, SNAI2, SNCAIP, SOD3, SORCS1, SORCS2, SOWAHA, SOX11, SOX2, SOX4, SP8, SPANXB1, SPANXD, SPC24, SPC25, SPIB, SPINK13, SPINT1, SPON2, SPP1, SPRED2, SPRED3, SPRR2D, SPRY1, SPRY2, SPRY4, SPSB4, SPTA1, SPTB, SPTBN5, SPX, SRGN, SSC5D, SSTR1, ST6GALNAC2, ST6GALNAC5, ST8SIA1, ST8SIA4, ST8SIA5, STAB2, STAT1, STAT2, STAT4, STC1, STC2, STK32A, STKLD1, STON1, STON2, STX1A, SULF1, SULT1A1, SULT1B1, SUSD4, SYBU, SYNC, SYNE3, SYNGR4, SYT17, SYT8, SYTL1, SYTL5, TAC1, TAGLN, TAGLN3, TBC1D10C, TBL1X, TCAF2, TCF19, TCF7L1, TCN1, TDRP, TEK, TENM2, TENM4, TENT5A, TENT5C, TERT, TESC, TF, TFAP2B, TFAP2C, TFPI2, TGFA, TGFB2, TGFBI, TGM2, TGM5, THBD, THBS1, THEMIS2, THSD4, TIMP3, TIMP4, TINAGL1, TJP3, TLCD2, TLDC2, TLL1, TLL2, TLR1, TLR4, TLR5, TLR7, TM4SF18, TMC1, TMCC2, TMEM100, TMEM130, TMEM132B, TMEM156, TMEM158, TMEM171, TMEM178A, TMEM178B, TMEM37, TMEM45A, TMEM47, TMEM52B, TMEM59L, TMEM63C, TMEM86A, TMOD1, TMPRSS15, TMPRSS3, TNFAIP2, TNFAIP3, TNFAIP6, TNFRSF10A, TNFRSF11B, TNFRSF1B, TNFRSF21, TNFRSF8, TNFRSF9, TNFSF10, TNFSF13B, TNFSF14, TNFSF18, TNIP3, TNN, TNNC1, TNS4, TNXB, TOP2A, TOX, TOX2, TP53INP1, TP53INP2, TP73, TPPP3, TRABD2B, TRAF1, TRANK1, TRDN, TRIB2, TRIB3, TRIL, TRIM22, TRIM29, TRIM31, TRIM69, TRIM9, TRIML2, TRIP13, TRO, TRPA1, TRPC4, TRPM3, TRPM6, TRPM8, TRPV3, TSHZ2, TSLP, TSPAN11, TSPAN15, TSPAN2, TSPAN8, TTC39A, TTK, TTLL3, TUBA1A, TUBB4A, TXNIP, UAP1, UBA7, UBASH3B, UBD, UBE2C, UBE2QL1, UCN2, UGT2B7, UHRF1, UNC13A, UNC13D, UNC5C, UNC5D, UPK3B, UPP1, USP18, USP53, VAT1L, VAV3, VCAM1, VCAN, VCX2, VCX3A, VCX3B, VGF, VGLL2, VIT, VNN1, VSTM2L, VWA1, VWA7, VWF, WDR62, WFDC13, WIPF3, WNK4, WNT6, WNT9A, WWC1, XAF1, XDH, XKR4, XRCC2, ZBTB7C, ZC3H12A, ZFP69B, ZNF135, ZNF367, ZNF385D, ZNF423, ZNF467, ZNF492, ZNF502, ZNF521, ZNF536, ZNF608, ZNF610, ZNF704, ZNF729, ZNF862, ZP4, ZSCAN31, ZSWIM5, ZWINT

Column: Table_2.xls-Kmeans_Clustering-Unnamed_1
Genes (1513): A2M, A4GALT, ABCA10, ABCA13, ABCA8, ABCB1, ABCB4, ABCB5, ABCC9, ABHD17C, ABI3, ABTB3, ACAN, ACE, ACKR3, ACOX2, ACSBG1, ACSM5, ACTC1, ACTN1, ADAM12, ADAM19, ADAMTS1, ADAMTS14, ADAMTS15, ADAMTS16, ADAMTS17, ADAMTS4, ADAMTS5, ADAMTS9, ADAMTSL1, ADAP1, ADCY1, ADGRF1, ADGRL2, ADGRV1, ADHFE1, ADM2, ADRB2, AGT, AHNAK2, AJAP1, AK4, AKAP6, AKR1B10, AKR1C2, ALDH1A3, ALK, ALPG, ALPK3, ALPP, ALX4, AMBN, AMIGO2, AMY2B, ANGPT4, ANGPTL7, ANK3, ANKDD1B, ANKFN1, ANKRD1, ANKRD24, ANKRD30A, ANKRD30B, ANKRD55, ANLN, ANO1, ANTXRL, ANXA8, AOAH, APOD, APOE, APOL1, AQP4, AQP6, AQP7, ARC, ARHGAP15, ARHGAP24, ARHGAP28, ARHGAP29, ARHGEF16, ARHGEF37, ARHGEF4, ARHGEF5, ARL14EPL, ARMH4, ARPP21, ARRB1, ARRDC4, ARSI, ART3, ASB11, ASB2, ASF1B, ASNS, ASPA, ASPM, ASS1, ASTN1, ATAD2, ATF3, ATG9B, ATL1, ATOH8, ATP10A, ATP10B, ATP1B2, ATP6V0A4, ATP8B4, AURKA, AURKB, AUTS2, AZGP1, B3GALT4, B3GALT5, B3GAT1, BAALC, BARD1, BARX1, BASP1, BATF2, BBOX1, BCAR3, BCHE, BCL2, BCL2A1, BCO1, BDKRB2, BEST1, BGN, BIK, BIRC3, BIRC5, BIRC7, BLM, BMF, BMP2, BMP5, BMP7, BMP8B, BMPER, BMX, BOC, BPIFB1, BRCA2, BST2, BTBD16, BTC, BTNL8, BUB1, BUB1B, C10orf90, C11orf86, C14orf132, C19orf33, C1QTNF1, C1R, C1S, C1orf115, C1orf116, C1orf198, C2, C3, C3AR1, C3orf80, C4A, C4B, C5AR1, C6orf58, CA12, CA2, CA3, CA9, CACNA1D, CACNA1S, CACNG7, CADM3, CALB2, CALCRL, CALHM3, CALHM5, CALHM6, CAMK1D, CAPN3, CARNS1, CASP1, CAV1, CBLN1, CCDC194, CCDC85A, CCDC88C, CCKAR, CCL2, CCL20, CCL3, CCL5, CCN1, CCN2, CCN3, CCN4, CCN5, CCNA1, CCNA2, CCNB1, CCR1, CD180, CD200, CD24, CD274, CD33, CD36, CD55, CD7, CD93, CDC25A, CDC42BPG, CDC42EP1, CDC42EP2, CDC42EP5, CDC45, CDCA5, CDCA7, CDCA8, CDCP1, CDH11, CDH15, CDH18, CDH3, CDH6, CDH9, CDHR4, CDK1, CDKN1C, CEBPA, CELF2, CEMIP, CEND1, CENPA, CENPF, CENPI, CENPK, CEP55, CERKL, CERS4, CERT1, CES4A, CETP, CFAP70, CFB, CFD, CFH, CFI, CFTR, CGB5, CGB7, CGB8, CGNL1, CHAC1, CHADL, CHAF1A, CHI3L2, CHL1, CHRD, CHRDL1, CHRM1, CHRNA6, CHRNA9, CHRNE, CHSY3, CIITA, CIMAP1B, CIMIP2C, CIP2A, CITED1, CITED4, CKAP2L, CLCNKA, CLDN1, CLDN7, CLEC18B, CLEC7A, CLIC3, CLPS, CLPSL1, CLSPN, CLU, CLVS2, CMKLR2, CMPK2, CMTM7, CNTN1, CNTN4, CNTN5, CNTNAP2, COBL, COL11A1, COL11A2, COL12A1, COL13A1, COL14A1, COL16A1, COL17A1, COL19A1, COL21A1, COL22A1, COL24A1, COL28A1, COL2A1, COL3A1, COL4A1, COL5A1, COL5A3, COL6A3, COL8A1, COL9A2, COLEC12, COLQ, CORO2B, CORO6, COXFA4L3, CP, CPA6, CPN1, CRABP2, CRHBP, CRISPLD1, CRISPLD2, CRTAC1, CRYAB, CRYGS, CSDC2, CSF2, CSF2RA, CSF3, CSMD1, CSMD2, CSRNP3, CT55, CTDSPL, CTH, CTNNA3, CTSK, CTSO, CTSS, CTSW, CTTNBP2, CUBN, CX3CL1, CXCL1, CXCL11, CXCL12, CXCL14, CXCL2, CXCL3, CXCL8, CXXC4, CYB5R2, CYP1B1, CYP24A1, CYP2A6, CYP2J2, CYP4F11, CYP4F12, CYP4F3, CYRIA, CYTL1, DACH1, DACT1, DCLK1, DCN, DCT, DDAH1, DDIAS, DDIT3, DDX60, DDX60L, DENND2A, DEPDC1, DGKI, DHRS2, DIAPH3, DIO2, DIPK1C, DKK1, DKK3, DLC1, DLEU7, DLGAP5, DLX3, DLX5, DMBT1, DMC1, DMD, DMRT2, DNER, DOCK2, DOCK8, DOK2, DOK5, DPP4, DRD2, DSC2, DTL, DTNA, DTX3L, DUSP4, DUSP6, DUSP8, DYSF, E2F1, E2F2, E2F7, E2F8, EBF4, EBI3, ECM1, EDN1, EDNRA, EFEMP2, EGFR, EGLN3, EGR1, EGR2, EGR3, EHF, EIF4E3, ELAVL2, ELF3, ELFN2, ELMOD1, EMP1, ENPEP, ENPP2, ENTREP2, EPB41L3, EPB41L4A, EPB41L4B, EPHA2, EPHA5, EPSTI1, ERBB4, ERCC6L, ERFE, ERRFI1, ERVH48-1, ESCO2, ESM1, ESPL1, ETV1, ETV4, ETV5, EXO1, EXOC3L2, EXOC3L4, F2RL1, F3, FABP6, FAM110B, FAM110C, FAM111B, FAM133A, FAM13C, FAM153A, FAM167B, FAM20A, FAM9B, FANCB, FANCD2, FAP, FAT3, FBLN5, FBN2, FBXO2, FBXO43, FBXW12, FCAMR, FCGRT, FCMR, FDCSP, FGF1, FGF5, FGF7, FGFBP1, FGFR2, FGFRL1, FHDC1, FIBCD1, FJX1, FLRT2, FLVCR2, FN1, FOLH1, FOLR1, FOS, FOSL1, FOXA1, FOXC2, FOXD3, FOXL1, FOXN1, FOXP2, FREM1, FREM2, FRMD4A, FRMPD3, FST, FSTL1, FUT9, FXYD6, FYB1, FZD1, GABRA2, GABRB1, GABRG1, GADD45A, GAGE1, GAGE2A, GALNT14, GALNT15, GALNT18, GALNT5, GALNTL6, GAP43, GAS1, GAS7, GASK1B, GBP1, GBP2, GBP4, GBP5, GCNT4, GCOM1, GDF15, GDNF, GDPD4, GFRA1, GFRA2, GGT1, GINS2, GINS4, GIPC3, GJA1, GJA5, GJB1, GJB3, GLIS1, GLP2R, GLUL, GMPR, GNE, GNG4, GOLGA7B, GOLGA8N, GOLGA8S, GPIHBP1, GPNMB, GPR153, GPR173, GPR3, GPR37L1, GPR63, GPR84, GPRC5A, GPRC5D, GPX7, GRB10, GRID2, GRIK2, GRIN2A, GRIP2, GRK3, GRM8, GTF2IRD2, GTSE1, GUCY1A2, GYG2, H1-2, H1-3, H2AC11, H2AC13, H2AC6, H2BC11, H2BC12, H2BC21, H2BC4, H2BC5, H2BC6, H2BC8, H2BC9, H3C10, H3C6, H4C12, H4C14, H4C3, H4C5, H4C8, H4C9, HAPLN1, HAS2, HASPIN, HBE1, HBEGF, HELZ2, HERC5, HERC6, HES2, HES4, HES7, HFE, HGF, HHEX, HHIPL2, HID1, HIVEP3, HJURP, HLA-A, HLA-B, HLA-C, HLA-DOA, HLA-DOB, HLA-DPA1, HLA-DPB1, HLA-DQA1, HLA-DQA2, HLA-DQB1, HLA-DQB2, HLA-DRB1, HLA-DRB5, HLA-F, HLA-G, HMGA1, HMGA2, HMGCLL1, HMGCS2, HMMR, HNF4G, HOGA1, HOXA13, HPGD, HRK, HS3ST1, HS6ST3, HSD17B3, HSH2D, HSPA6, HSPB3, HSPB7, HTR2A, ICAM1, ID2, ID3, ID4, IDO1, IER3, IFI27, IFI44, IFI44L, IFI6, IFIH1, IFIT1, IFIT2, IFIT3, IFITM1, IFITM10, IGFBP2, IGFBP3, IGFBP5, IGFN1, IGSF10, IL10, IL11, IL12A, IL17RD, IL18R1, IL1A, IL1B, IL1RAP, IL21R, IL24, IL32, IL33R, IL34, IL37, IL4I1, IL6, IL6R, ILDR2, INAVA, INHBA, INHBE, INSYN2B, IQCN, IQGAP3, IRAK2, IRF6, IRF7, IRF9, IRX1, ISG15, ITGA1, ITGA11, ITGA4, ITGA9, ITGAM, ITGB3, ITGB4, ITIH5, ITIH6, ITLN2, ITM2A, JUN, KANK4, KAT2B, KCNC4, KCND3, KCNE3, KCNE4, KCNH1, KCNH8, KCNJ10, KCNJ12, KCNJ2, KCNJ8, KCNK15, KCNMB4, KCNQ3, KCNQ5, KCP, KDR, KEL, KIAA0040, KIAA1755, KIF14, KIF18B, KIF1A, KIF21B, KIF23, KIF26B, KIF4A, KIFC1, KISS1, KLF15, KLF4, KLHDC7B, KLHDC8A, KLHL30, KLHL35, KLHL4, KLK6, KLKB1, KLRC2, KPNA7, KREMEN1, KRT13, KRT14, KRT15, KRT16, KRT17, KRT18, KRT5, KRT6A, KRT6B, KRT6C, KRT7, KRT75, KRT8, KRT80, KRT81, KRT86, KRT9, KRTAP2-3, KSR2, KYNU, LAD1, LAMA1, LAMA2, LAMC2, LAMP3, LAPTM5, LARGE1, LCN12, LCN2, LCP1, LCTL, LDB3, LDLR, LDLRAD4, LEF1, LEFTY1, LEMD1, LGALS9, LGR4, LGR5, LGR6, LHX1, LIF, LINC02798, LIPC, LIPG, LMNB1, LMNTD2, LMO1, LMOD1, LMTK1, LONRF3, LPIN3, LPL, LRATD1, LRATD2, LRP1B, LRP8, LRRC15, LRRK2, LSAMP, LSP1, LTB, LTBP2, LTF, LUM, LURAP1L, LUZP2, LY96, LYPD3, MAD2L1, MAF, MAFB, MAFF, MAGEA1, MAGEB2, MAGEL2, MAL2, MANSC1, MAP10, MAP1A, MAP1LC3C, MAPK15, MAPK4, MARCHF4, MARCOL, MATN2, MATN4, MCF2, MCM10, MCM2, MCM4, MCM5, MDGA1, MDGA2, MEF2C, MEFV, MEGF10, MEGF6, MELK, MERTK, MEST, MFAP5, MGAM, MGAM2, MGAT3, MGP, MISP, MKI67, MLC1, MLPH, MME, MMP1, MMP11, MMP12, MMP13, MMP15, MMP28, MMP3, MMP8, MMP9, MN1, MOBP, MOG, MOSMO, MOXD1, MR1, MRGPRX4, MSC, MSI1, MSLN, MST1R, MTFR2, MTHFD2, MUC1, MUC13, MUC16, MUC2, MUC20, MUC5AC, MX1, MYB, MYBL1, MYBL2, MYC, MYCBPAP, MYEOV, MYH15, MYH7, MYLK, MYO10, MYO1G, MYO3B, MYO5B, MYOCD, MYRF, N4BP2L1, NAV3, NCALD, NCAM1, NCAN, NCAPG, NCAPH, NCKAP5, NCOR2, NDN, NDP, NECTIN4, NEDD4L, NEGR1, NEIL3, NEK2, NELL2, NFATC2, NFE2, NFIB, NGF, NIM1K, NINL, NLRP3, NOD2, NOG, NOTUM, NPAS2, NPAS3, NPR3, NPTX2, NR0B1, NR2F1, NR3C2, NR4A1, NR5A2, NRCAM, NREP, NRG1, NRXN3, NT5E, NTF4, NTM, NTNG1, NTNG2, NTRK2, NTSR1, NUAK2, NUF2, NUPR1, NWD1, NXPH3, NYNRIN, OAS1, OAS2, OAS3, OASL, OLFML2A, OLFML2B, OLIG2, OLR1, OOSP4B, OPRD1, OPRL1, OR51B2, OR51B4, OR51B5, OR51I1, OR51I2, OR52D1, ORC6, OSCAR, OTULINL, OXCT2, P2RX7, P3H2, PADI2, PAK3, PALD1, PALM, PALM2AKAP2, PALM3, PAPPA, PAPPA2, PARP10, PARP9, PARVG, PBK, PCBP3, PCDH10, PCDH11X, PCDH15, PCDH20, PCDH7, PCDHB14, PCSK1, PCSK1N, PCSK2, PCSK5, PDCD1LG2, PDE2A, PDE5A, PDE9A, PDGFB, PDGFRA, PDK4, PDPN, PDZK1IP1, PDZRN3, PEAR1, PECAM1, PELI2, PEX5L, PGCKA1, PGF, PGLYRP2, PGM2L1, PGM5, PHACTR1, PHC2, PHLDA1, PHLDA2, PI15, PI3, PID1, PIEZO2, PIK3C2G, PIK3CA, PIK3IP1, PIK3R1, PIMREG, PITPNC1, PKHD1, PKMYT1, PKNOX2, PLA2G4C, PLA2G7, PLAAT4, PLAU, PLB1, PLCB2, PLCXD2, PLCXD3, PLEKHG1, PLEKHS1, PLIN4, PLK1, PLK3, PLK4, PLP1, PLPP4, PLPPR4, PLSCR1, PLSCR4, PLXDC1, PLXDC2, PLXNA2, PLXNA4, PNMA2, POF1B, POLE2, POLN, POLQ, POPDC1, POSTN, POTEC, POU3F2, POU6F2, PPFIA4, PPP1R14C, PPP1R1B, PPP2R2B, PPP4R3C, PRDM1, PRDM13, PRDM7, PRELP, PRIMA1, PRKG1, PRKG2, PRKN, PRLR, PRPH, PRSS33, PRSS35, PRUNE2, PTGFR, PTGS2, PTHLH, PTN, PTPRD, PTPRE, PTPRO, PTPRQ, PTPRZ1, PTX3, PXDN, PXYLP1, PZP, QPRT, QRFPR, RAB11FIP4, RAB26, RAB39A, RAB6D, RAB7B, RAD51, RAD51AP1, RAD54L, RALYL, RAMP1, RARB, RARRES2, RASAL1, RASEF, RASGRP1, RASGRP3, RASL12, RASSF4, RBP4, RBPJL, RCAN2, REC8, RELL1, RELN, RFC3, RGCC, RGS16, RGS4, RGS7, RGS8, RHOBTB1, RHOU, RIGI, RIMKLA, RIMS1, RLBP1, RNF125, RNF128, RNF144B, RNF150, RNF175, ROBO2, ROBO4, ROPN1, ROPN1B, ROR1, ROR2, ROS1, RPE65, RPRM, RRM2, RSAD2, RSPO3, RTL1, RTP4, RUBCNL, RUMY2, RUMY4, RUNX1T1, RXRG, S100A1, S100P, S1PR1, S1PR3, S1PR4, SAA1, SAA2, SACK1D, SACK1H, SALL4, SAMD11, SAMD5, SAMD9, SAMD9L, SAMHD1, SCARA5, SCG5, SCIN, SCN2A, SCN3A, SCN9A, SCNN1A, SCRG1, SDC4, SEC14L5, SECTM1, SELE, SELENOP, SELPLG, SEMA3C, SEMA3D, SEMA3E, SEMA3G, SEMA5A, SEMA6D, SEPTIN14, SEPTIN4, SERPINA3, SERPINA6, SERPINB2, SERPINB5, SERPINB7, SERPINE2, SERPINF1, SERPINI1, SERTAD4, SESN2, SESN3, SFN, SFRP1, SGCZ, SGMS2, SGO1, SH2B3, SH2D1B, SH2D2A, SH2D5, SH3GL2, SH3RF3, SH3TC2, SHB, SHC2, SHCBP1, SHISA2, SHISAL1, SHOC1, SHROOM2, SIPA1L2, SIRPB1, SKA1, SKA3, SLAIN1, SLAMF7, SLC12A8, SLC14A1, SLC15A3, SLC16A12, SLC17A7, SLC18A1, SLC1A3, SLC24A2, SLC24A3, SLC26A2, SLC28A3, SLC2A12, SLC2A3, SLC30A10, SLC34A2, SLC35F1, SLC35F3, SLC38A3, SLC43A2, SLC43A3, SLC44A4, SLC4A4, SLC5A12, SLC5A7, SLC6A12, SLC6A16, SLC7A11, SLC7A8, SLC9A9, SLCO4A1, SLITRK2, SLITRK3, SLITRK4, SLN, SLPI, SMOC1, SMTNL1, SNAI2, SNCAIP, SOD2, SOD3, SORCS1, SORCS2, SOWAHA, SOX2, SOX4, SP8, SPANXB1, SPANXD, SPATA13, SPC24, SPC25, SPIB, SPINK13, SPINT1, SPON2, SPP1, SPRED2, SPRED3, SPRR2D, SPRY1, SPRY2, SPRY4, SPSB4, SPTA1, SPTB, SPX, SRGN, SSC5D, SSTR1, ST6GALNAC2, ST6GALNAC5, ST8SIA1, ST8SIA4, ST8SIA5, STAB2, STAT1, STAT2, STC1, STK32A, STKLD1, STON1, STON2, STX1A, SULF1, SULT1A1, SULT1B1, SUSD4, SYBU, SYNC, SYNE3, SYNGR4, SYT17, SYT8, SYTL1, SYTL5, TAC1, TAGLN, TAGLN3, TBC1D10C, TBL1X, TCAF2, TCF7L1, TCN1, TEK, TENM2, TENM4, TENT5A, TENT5C, TERT, TESC, TF, TFAP2B, TFAP2C, TFPI2, TGFB2, TGFBI, TGM2, TGM5, THBD, THBS1, THEMIS2, THSD4, TIMP3, TIMP4, TINAGL1, TLCD2, TLDC2, TLL1, TLL2, TLR1, TLR4, TLR5, TLR7, TM4SF18, TMC1, TMCC2, TMEM100, TMEM130, TMEM132B, TMEM156, TMEM158, TMEM171, TMEM178A, TMEM178B, TMEM37, TMEM45A, TMEM59L, TMEM86A, TMOD1, TMPRSS15, TMPRSS3, TNFAIP2, TNFAIP3, TNFAIP6, TNFRSF10A, TNFRSF11B, TNFRSF1B, TNFRSF21, TNFRSF8, TNFRSF9, TNFSF10, TNFSF13B, TNFSF14, TNFSF18, TNIP3, TNN, TNNC1, TNS4, TNXB, TOP2A, TOX, TOX2, TP53INP1, TP73, TPPP3, TRABD2B, TRAF1, TRANK1, TRDN, TRIB2, TRIB3, TRIL, TRIM22, TRIM29, TRIM31, TRIM69, TRIM9, TRIML2, TRIP13, TRO, TRPA1, TRPC4, TRPM3, TRPM6, TRPM8, TRPV3, TSHZ2, TSLP, TSPAN11, TSPAN15, TSPAN2, TSPAN8, TTC39A, TTK, TTLL3, TUBA1A, TXNIP, UAP1, UBA7, UBASH3B, UBD, UBE2C, UBE2QL1, UGT2B7, UHRF1, UNC13A, UNC13D, UNC5C, UNC5D, UPK3B, UPP1, USP18, USP53, VAT1L, VAV3, VCAM1, VCAN, VCX2, VCX3A, VCX3B, VGF, VGLL2, VIT, VNN1, VSTM2L, VWA1, VWA7, WDR62, WIPF3, WNK4, WNT6, WNT9A, WWC1, XAF1, XDH, XKR4, XRCC2, ZC3H12A, ZFP69B, ZNF117, ZNF135, ZNF367, ZNF385D, ZNF423, ZNF467, ZNF492, ZNF502, ZNF521, ZNF536, ZNF608, ZNF610, ZNF704, ZNF729, ZNF862, ZP4, ZSCAN31, ZSWIM5, ZWINT

Column: Table_6.xlsx-Run1-Gene
Genes (214): AAK1, ABL1, ABL2, ACVR1, ACVR1B, ACVR2A, ADCK1, ADK, AGK, AK2, AKT1, AKT3, ATM, ATR, AURKA, AURKB, AXL, BCKDK, BMP2K, BMPR1A, BMPR2, BRAF, BUB1, CAMK2A, CAMK2D, CAMK2G, CAMK4, CDC42BPB, CDK1, CDK10, CDK14, CDK16, CDK17, CDK18, CDK2, CDK3, CDK4, CDK5, CDK6, CDK7, CDK9, CHEK1, CHKA, CHKB, CHUK, CIT, CLK1, CLK2, CLK3, CLK4, CSK, CSNK1A1, CSNK1D, CSNK1E, CSNK1G1, CSNK1G2, CSNK1G3, CSNK2A2, DAPK3, DCK, DDR1, DDR2, DMPK, EIF2AK2, EIF2AK4, EPHA2, EPHA3, EPHA4, EPHA5, EPHB1, EPHB2, EPHB3, EPHB4, ERBB3, FER, FN3KRP, FYN, GAK, GSK3A, GSK3B, HYKK, IGF1R, IKBKB, ILK, INSR, IPMK, IRAK1, IRAK4, JAK1, LATS1, LIMK1, LIMK2, LYN, MAP2K1, MAP2K2, MAP2K3, MAP2K4, MAP2K5, MAP2K6, MAP3K11, MAP3K12, MAP3K2, MAP3K3, MAP3K4, MAP3K7, MAP4K2, MAP4K3, MAP4K4, MAP4K5, MAPK1, MAPK11, MAPK14, MAPK3, MAPK8, MAPK9, MARK1, MARK2, MARK3, MELK, MERTK, MET, MTOR, MYLK, NEK1, NEK2, NEK9, NLK, NME3, NME4, NUAK1, OXSR1, PAK4, PDGFRB, PDXK, PFKP, PGK1, PHKG2, PI4K2B, PI4KA, PIK3C3, PIK3CA, PIK3CB, PIK3CD, PIK3R4, PIKFYVE, PIP4K2A, PIP4K2B, PIP4K2C, PIP5K1A, PIP5K1C, PKMYT1, PKN1, PKN2, PKN3, PLK1, PLK4, PRKAA1, PRKAA2, PRKACA, PRKACB, PRKACG, PRKCA, PRKCD, PRKCQ, PRKD1, PRKD2, PRKD3, PRKDC, PTK2, RIOK2, RIPK2, ROCK1, ROCK2, RPS6KA1, RPS6KA3, RPS6KA4, RPS6KA5, RPS6KB1, SIK2, SIK3, SLK, SRC, SRPK1, SRPK2, STK10, STK11, STK16, STK17A, STK24, STK26, STK3, STK35, STK4, STRADA, TAOK1, TAOK2, TAOK3, TBK1, TEC, TGFBR1, TGFBR2, TK2, TLK2, TNIK, TNK1, TNK2, TP53RK, TRIM28, TTK, TYK2, ULK3, VRK2, WEE1, YES1

Column: Table_6.xlsx-Run1-Kinase
Genes (6): AKT1, AKT3, BRAF, ERBB3, MAP2K1, MAP2K2

Column: Table_6.xlsx-Run2-Kinase
Genes (258): AAK1, ABL1, ABL2, ACVR1, ACVR1B, ACVR2A, ACVR2B, ADCK1, ADK, AGK, AK1, AK2, AKT3, ARAF, ATM, ATR, AURKA, AURKB, AXL, BCKDK, BMP2K, BMPR1A, BMPR2, BMX, BRAF, BUB1, CAMK2A, CAMK2D, CAMK2G, CAMK4, CAMKK2, CDC42BPB, CDC7, CDK1, CDK10, CDK12, CDK13, CDK14, CDK16, CDK17, CDK18, CDK19, CDK2, CDK4, CDK5, CDK6, CDK7, CDK8, CDK9, CDKL5, CHEK1, CHKA, CHKB, CHUK, CILK1, CIT, CLK1, CLK2, CLK3, CLK4, COQ8B, CSK, CSNK1D, CSNK1E, CSNK1G1, CSNK1G2, CSNK1G3, CSNK2A2, DAPK3, DCK, DDR1, DDR2, DMPK, DYRK1A, DYRK1B, EIF2AK2, EIF2AK4, EPHA2, EPHA3, EPHA4, EPHA5, EPHA7, EPHB1, EPHB2, EPHB3, EPHB4, ERBB3, FER, FN3KRP, FYN, GAK, GALK1, GSK3A, GSK3B, HASPIN, HK1, HK2, HYKK, IGF1R, IKBKB, IKBKE, ILK, INSR, IPMK, IRAK1, IRAK4, JAK1, LATS1, LIMK1, LIMK2, LYN, MAP2K1, MAP2K2, MAP2K3, MAP2K4, MAP2K5, MAP2K6, MAP3K1, MAP3K11, MAP3K12, MAP3K2, MAP3K3, MAP3K4, MAP3K5, MAP3K6, MAP3K9, MAP4K2, MAP4K3, MAP4K4, MAP4K5, MAPK1, MAPK11, MAPK14, MAPK3, MAPK7, MAPK8, MAPK9, MARK1, MARK2, MARK3, MARK4, MELK, MERTK, MET, MINK1, MTOR, NEK1, NEK2, NEK7, NEK9, NLK, NME1, NME3, NME4, NUAK1, NUAK2, OBSCN, OXSR1, PAK4, PDGFRB, PDIK1L, PDXK, PFKL, PFKP, PGK1, PHKG2, PI4K2B, PI4KA, PIK3C2A, PIK3C3, PIK3CA, PIK3CB, PIK3CD, PIK3R4, PIKFYVE, PIP4K2A, PIP4K2B, PIP4K2C, PIP5K1A, PIP5K1C, PKMYT1, PKN1, PKN2, PKN3, PLK1, PLK4, PRKAA1, PRKAA2, PRKACA, PRKACB, PRKACG, PRKCA, PRKCD, PRKCQ, PRKD1, PRKD2, PRKD3, PRKDC, PRKG1, PTK2, PTK2B, RIOK2, RIPK2, ROCK1, ROCK2, RPS6KA1, RPS6KA3, RPS6KA4, RPS6KA5, RPS6KB1, SGK1, SIK2, SIK3, SLK, SRC, SRPK1, SRPK2, STK10, STK11, STK16, STK17A, STK24, STK25, STK26, STK3, STK32B, STK35, STK36, STK4, STRADA, STRADB, TAOK1, TAOK2, TAOK3, TBK1, TEC, TESK1, TESK2, TGFBR1, TGFBR2, TK2, TLK1, TLK2, TNIK, TNK1, TNK2, TP53RK, TRIM28, TTK, TTN, TYK2, TYRO3, ULK1, ULK3, VRK2, WEE1, WNK4, YES1

Column: Table_6.xlsx-Run2-Kinase_1
Genes (5): AKT3, BRAF, ERBB3, MAP2K1, MAP2K2
